Paper: PMC8261504 (part 144 of 183)
Source: Rummagene, which extracts columns of genes from supplementary tables. Genes are given as human symbols even where the study used another organism, and not in the table's order.

Column: ADVS-8-2101458-s006.xlsx-S_Table_8_1_TCGA-Unnamed_226
Caption: Supporting Table 8.1  Click here for additional data file
Genes (485): AAAS, ABCB7, ABCC3, ACSS3, ACTN1, ADAMTS7, ADARB1, ADD3, AHCYL2, AIP, AK5, AKAP12, AKR1C3, ALDH1B1, ALDH2, ANKRD28, APOE, APP, ARHGAP19, ARHGAP20, ARL3, ARL6IP6, ARPC4, ARSB, ARSL, ASGR1, ATAD2B, ATP5MC3, ATP5MG, ATP6V1C1, ATP8A2, ATRX, B3GALNT1, B3GNT5, BARX1, BCKDK, BCS1L, BEGAIN, BET1L, BMAL2, BORCS7, BPGM, BTN3A3, BUB1B, BZW2, C1QC, C5orf24, CAP2, CBR3, CCL16, CCNB1, CCNB2, CCND2, CCT2, CD1D, CD302, CD82, CD93, CDC34, CDH1, CDH11, CDH18, CDH5, CDK6, CDK7, CDS2, CEACAM1, CENPO, CEP170B, CEP76, CETN3, CHML, CIBAR1, CIMIP4, CLCA1, CLEC2B, CNIH4, CNN1, CNR1, COL21A1, COL4A2, COL6A2, COX6A1, COX6B1, COX7A1, COX7A2, COX7C, CPOX, CPPED1, CRYAB, CSTF3, CTSC, CTU2, CUL3, CUL5, CXCL5, CXCL6, CYB5R1, CYFIP2, CYP2R1, CYSLTR1, DCTD, DCX, DCXR, DDB2, DDHD1, DEFB107A, DEFB136, DEPDC4, DGKA, DHDDS, DHFR, DLG2, DNAJC16, DOCK10, DRD2, DTWD1, DTX3L, DUS3L, DUSP4, DUSP6, DYRK4, EGLN3, EGR1, EIF3I, EIF4EBP1, ELMO1, EPHB1, EPHB4, EPN3, EPRS1, EVI2A, EWSR1, F11R, FARSB, FBXL19, FBXO28, FBXW7, FGF9, FKBP1B, FLOT1, FMNL2, FOSL1, FOXP1, FST, FUBP3, FUOM, FXYD2, FXYD3, FYCO1, FZD1, FZD5, GALNT14, GALR3, GAS1, GEM, GFPT2, GH2, GINS1, GJA1, GLO1, GLRX, GNB1, GOSR1, GPER1, GPNMB, GPR37, GPSM3, GRAMD1B, GSTA2, GTF3C6, H2AZ2, HDHD5, HIKESHI, HLA-DPA1, HOMER3, HOXA10, HOXB3, HOXC9, HSD17B6, HYLS1, ICAM1, ID2, ID3, IFI30, IFITM2, IFT43, IL2RG, IL36G, IL6, IRAK4, IRF6, ISG20, ITIH3, KCNA2, KCNK1, KLC1, KLF10, KNG1, KPNA5, KRAS, KRT7, KRTAP4-3, KYNU, LAMA2, LAMA3, LARGE1, LBX1, LGALS1, LGALS4, LIFR, LIPE, LRCH2, LRRC10B, LY86, MACROD1, MAFB, MAP7D2, MAPK11, MAT2A, MAT2B, MBP, MCM5, MCM6, MED22, MEOX2, MFSD6, MFSD6L, MGARP, MICAL1, MINDY3, MMP19, MMP2, MMP7, MOAP1, MORC2, MPDZ, MPG, MRE11, MRGBP, MRPL13, MRPS12, MSH3, MT1A, MTF1, MTFR1, MTHFD2, MTHFR, MTMR2, MYCL, MYO1F, MYOM1, NACA, NAGK, NAGPA, NDC1, NDEL1, NDN, NDRG1, NEK6, NEK7, NFATC2IP, NIBAN1, NINJ1, NIPBL, NLRC4, NOL11, NPR1, NPR3, NPY, NRG1, NRIP3, NSD2, NSF, NTF4, NTN3, NUAK1, NUP153, NXPE3, OLFML3, OR5A1, OR5B21, OR6Q1, OR9G1, OSBPL1A, OSBPL9, OXR1, P2RX5, PAK2, PAPOLA, PBDC1, PBX2, PCDH19, PCDH7, PCMT1, PDK2, PDPN, PFKM, PGAP1, PHF20, PHKG2, PHLDA1, PHYHD1, PIGT, PIK3CD, PKM, PLCD1, PLCG1, PLXDC2, PNISR, POLE2, POLR3C, POLR3K, POP7, POU4F3, PPA2, PPM1L, PPP1R12B, PPP1R18, PPP2R5E, PPP4R3A, PRDM8, PRKCH, PRRT3, PRSS3, PRSS37, PRSS8, PSMA4, PSMB4, PSMD14, PSTPIP1, PTGER1, PTP4A3, PTPRB, PTPRF, PTPRJ, PTX3, PUM1, PWWP2B, PXDC1, QKI, R3HCC1L, RAC3, RACGAP1, RADIL, RANBP9, RANGAP1, RAP2A, RAPGEFL1, RARRES2, RASSF9, RBBP5, RBL1, RBMS2, RELA, RFC4, RGL1, RGMB, RNASET2, RNF141, RNF185, RNF4, RNPS1, ROBO1, RPL13A, RPL37, RPL7A, RPRD2, RPS14, RPS20, RPS6KA1, RPS6KA5, RRAGA, RRM2, RSRP1, S100A3, S100A9, SAXO2, SCAMP2, SCGB1D2, SDC1, SECISBP2, SERPINE1, SERPINE2, SFMBT2, SFPQ, SFRP4, SH3BP2, SH3GLB2, SHROOM1, SIM2, SKP2, SLC16A3, SLC16A5, SLC1A3, SLC25A44, SLC29A3, SLC2A6, SLC67A1, SLC9A7, SLIT3, SMDT1, SNAPC2, SNRNP40, SOD2, SORL1, SOSTDC1, SPC25, SPOCK1, SPSB1, SRSF7, ST6GAL1, STAT3, STAT4, STAT5B, STK38, STRBP, SUMO2, SUPT5H, SYNE1, TDG, TDRKH, TEX2, TEX30, TFRC, THNSL1, TIRAP, TLE4, TLK1, TLK2, TLR4, TM2D1, TMEM212, TMEM65, TMEM97, TMX4, TNFRSF19, TNPO2, TNRC18, TNXB, TPMT, TPT1, TRA, TRIM38, TRIM59, TRMT2A, TRMU, TRNAU1AP, TROAP, TRPC3, TSC22D4, TSLIG3C, TSPAN5, TST, TTC13, TTLL7, TUBB6, TUFT1, UBAP2L, UBE2D1, UGP2, UNC5D, URM1, USP12, USP39, USP9X, VASN, VAT1L, VBP1, VPS26B, VPS52, VSNL1, VWA8, WAC, WEE1, WIPF1, WNT10A, WWC1, XPC, YBX3, ZBTB35, ZFYVE16, ZMIZ1, ZNF415, ZXDB

Column: ADVS-8-2101458-s006.xlsx-S_Table_8_1_TCGA-Unnamed_227
Caption: Supporting Table 8.1  Click here for additional data file
Genes (476): AADAC, AASDHPPT, ABCA4, ABHD5, ACACA, ACP1, ACSM3, ADAM8, ADAMTS6, ADAMTS8, ADNP, ADRB1, AGPAT3, AGR2, AGRN, AIP, AKAP1, ALB, ALDH1A3, ANKH, ANKRD11, ANKRD36, ANXA6, AOX1, APOOL, ARHGAP18, ARHGEF1, ARID2, ARRB1, ARSF, ARVCF, ASNS, ATMIN, ATP1A1, AURKA, AURKB, B4GALNT1, BAK1, BBLN, BCL6, BIN3, BNIP1, BRAF, BRCA1, BST1, BTD, C1S, C3, C3orf70, C6orf120, C9orf72, CAB39L, CALCR, CARD11, CASP1, CASP8AP2, CAV1, CCL20, CCNA1, CCNG2, CCT5, CD320, CD37, CD46, CD99, CEACAM4, CELSR1, CEMIP, CEP19, CFAP298, CFAP299, CFD, CGGBP1, CGNL1, CHAF1A, CHST1, CHST3, CIP2A, CLTB, CNN1, CNN2, COL22A1, COX5B, CREM, CRHR2, CRISP2, CRP, CSE1L, CSNK2B, CSPP1, CTDSPL2, CTSC, CUL2, CXCL14, CYB5B, CYB5R1, CYP26A1, CYP2S1, DAPK1, DCXR, DEFB108B, DEK, DENND1B, DENND3, DHRS3, DIP2C, DKK1, DLL4, DMWD, DNAJB12, DNAJC17, DNM1, DOCK10, DSCAM, DUS4L, EBP, ECHDC1, ECHDC2, ECM1, EDAR, EGFR, EIF1B, EIF3J, EIF4B, EIF4E, EIF4G1, ELL2, ENPP2, EPB41L5, EPHX2, ERBB2, ERP44, ESPL1, ESPN, ETV1, EVA1A, F5, F9, FABP3, FADS2, FAM162B, FANCF, FBXL18, FBXW11, FGF1, FKBP4, FMO1, FNDC3A, FTL, FYB1, FZD2, GABRA1, GADD45A, GALNT3, GALNT7, GAS2L1, GATA2, GEMIN6, GFOD1, GFPT1, GGTA1, GHITM, GLO1, GNAS, GNG13, GPM6B, GPN2, GUCD1, H3-5, H3C14, HAUS3, HBEGF, HDAC5, HHAT, HIBCH, HIPK3, HJURP, HK2, HMGCL, HNRNPAB, HNRNPR, HSD11B1, HSPA9, IER3, IFIT1, IFITM2, IGF1R, IL7, IL7R, INHBA, IPO7, IRF2BP2, IRF6, ITGB6, JTB, KALRN, KIF11, KIF20A, KIF23, KIF3C, KIFC1, KLF12, KLHL27, KRT17, KRT5, KRT6B, LAMC1, LAMP2, LARP6, LARP7, LCP1, LDHAL6B, LEMD3, LILRB2, LIPG, LMNB1, LMTK2, LOXL4, LPAR2, LRATD2, LSS, LTB, LTBP4, LYL1, LYRM7, MAGEC2, MAML1, MAN1A1, MAP2, MAP2K5, MAP2K7, MAPKAPK2, MAPRE2, MARCKS, MAT2B, MB, MBD4, MCAM, MED25, MET, METTL3, MID2, MKI67, MKNK1, MLH3, MN1, MNDA, MRPL48, MT1M, MT2A, MTMR4, MVB12B, MX1, MXD1, MYBL2, MYC, MYO6, MYPN, NCBP1, NDRG4, NDUFS6, NDUFV2, NEK4, NETO2, NF1, NLRP3, NMB, NOL11, NOTCH4, NPEPPS, NPTX2, NPY1R, NTN3, NUCKS1, NUDT1, OAZ3, OLFM3, OR4D6, OR56A1, OR5AK2, OR9I1, ORC6, OXA1L, OXCT1, PAQR5, PCDHA13, PCDHGA10, PDIA3, PDX1, PFDN6, PHETA1, PHLDA2, PIGF, PIGP, PIMREG, PITPNM3, PKD2, PLA2G2C, PLAT, PLIN1, PLPPR1, PLSCR2, PMAIP1, PMM2, PNMT, PNN, POC1A, POLR2E, PPP1R14B, PPP6R3, PRCC, PRDM1, PRDM13, PROS1, PRPS1, PSMB5, PSMB7, PSMD4, PTGER2, PTHLH, PTTG1, PUM3, QKI, RAD51AP1, RAE1, RALA, RALGPS1, RANBP1, RASGRP2, RASSF7, RASSF9, RBM38, RBX1, RCBTB2, RCC2, RDH13, REEP3, REG1A, RFC5, RFTN1, RGCC, RHOA, RIBC2, RIN2, RPL22, RPS21, RPS23, RPS3A, RSPO1, RTL8C, SAE1, SARDH, SART3, SAV1, SC5D, SCAF11, SCARB2, SCN11A, SEH1L, SELENOP, SENP8, SERPINA6, SERPINB10, SERPINB2, SERPINE1, SERPINE2, SERPING1, SGPP1, SH3GL1, SH3KBP1, SHISAL2A, SLA, SLAIN2, SLC16A10, SLC16A3, SLC1A6, SLC2A3, SLC3A1, SLC47A1, SLC4A7, SLC6A1, SLIT2, SLX4IP, SMURF1, SNRPA1, SNTB2, SNX24, SOAT1, SOD2, SOX4, SP110, SP140, SPECC1L, SPEF2, SPEG, SPEN, SQOR, SRI, SRSF6, SSTR2, STC1, STXBP3, SUGT1, SYK, SYT12, TAGLN, TAL1, TALDO1, TARBP1, TBC1D8, TBL1X, TBX1, TCIRG1, TDG, TEN1, TENM2, TFAP2B, TGFBR2, THRB, THYN1, TIGAR, TIMM21, TIMP3, TM4SF1, TM4SF4, TM7SF2, TMBIM6, TMCC3, TMED10, TMEM132C, TMEM14A, TMEM97, TMF1, TOR1AIP1, TOX, TPI1, TRAPPC6A, TSLIG3A, TTBK2, TUSC2, TXNRD2, TYMS, UBE2G1, UBE2Z, UBXN8, UCHL1, UGCG, USP19, USP36, USP44, UST, VASP, VEGFC, VENTX, VIPR2, VPS50, VSIR, WDR53, WFDC2, WIPI2, WNK1, YBX1, ZBED2, ZBED5, ZBTB16, ZC3H15, ZCCHC12, ZDBF2, ZFAND5, ZMAT3, ZMYND11, ZNF239, ZNF277, ZNF444, ZNF587, ZNF691

Column: ADVS-8-2101458-s006.xlsx-S_Table_8_1_TCGA-Unnamed_228
Caption: Supporting Table 8.1  Click here for additional data file
Genes (487): ABAT, ACADL, ACTA2, ACTBL2, ACTR2, ADAM17, ADAMTS9, AFF2, AHNAK, ALAS1, ALB, AMIGO2, AMN, APCDD1, APOOL, AQP3, AQP7, AREG, ARHGAP1, ARHGEF12, ARHGEF4, ARHGEF6, ARL6IP6, ASAH1, ATF7IP2, ATP2C1, ATP6V0A1, ATP8B1, ATRNL1, AZGP1, BBS4, BCL2L11, BIRC2, BLNK, BMP1, BMP2K, BPIFC, C2, C3orf52, CA11, CAMSAP3, CAPS, CARD10, CAST, CATSPERD, CBFA2T2, CBX4, CCDC198, CCDC47, CCDC71, CCL2, CCL20, CCL22, CCNB1, CCNB2, CD1C, CD207, CD3D, CD5, CD68, CD82, CDC25B, CDC42EP4, CDC45, CDH11, CDS1, CEBPB, CEBPD, CENPH, CEP350, CEP41, CETN3, CFD, CFL2, CHRDL1, CHST9, CIT, CKB, CLCN7, CLK1, CNP, CNTF, CNTNAP1, COL23A1, COL5A2, COPS3, COQ8A, CORO1B, COX5A, CPED1, CRABP1, CRMP1, CSAG2, CTDSP2, CUL1, CUTA, CUX1, CWH43, CXCL3, CYP4F3, DAD1, DAPK1, DCXR, DEFB110, DGAT2, DLGAP4, DLST, DNAI4, DNER, DOK1, DPF2, DPP7, DSE, DSG1, DUSP14, DUSP6, DYNC1LI1, DYNC2H1, DZIP1, EEIG1, EFNB1, EHMT2, EIF2B4, EIF3B, ELL2, ELOA, EMC9, EOMES, ERAP1, ERCC4, ERLIN1, EZR, FADS2, FAM171A1, FAM187B, FAM76B, FBP1, FBXL7, FBXO21, FICD, FLNA, FLT1, FOXD4L1, FRYL, FXYD2, FZD10, FZD2, GABBR1, GALNT15, GAS1, GATM, GCC1, GEM, GLIPR2, GLS2, GLUL, GNAO1, GNL1, GNMT, GNRHR, GPER1, GPM6B, GPSM3, H2AC11, H2AC15, H2AC18, H2AC25, H2BC21, HAGH, HDAC4, HES2, HIRIP3, HK2, HLA-DMB, HLA-DQA1, HMGB1, HMGN2, HNRNPD, HP, HSP90AA1, HSPA1L, HSPB3, HSPB8, ID2, IDI1, IFT43, IGFBP7, IKBKE, IL24, IL2RB, IL2RG, IL37, IL9, IMPA1, IMPA2, IMPDH2, INHBE, IRF2BPL, ISCU, ITIH5, ITM2A, KANK3, KCNK1, KDM5B, KICS2, KIF22, KLHDC10, KLHL12, KLHL22, LAMA5, LATS1, LCLAT1, LCN2, LDLRAD4, LEPROT, LGMN, LMO7, LPAR4, LPAR6, LPCAT1, LRRC31, LRRC59, LRRC8C, LSM4, LYPD1, LYRM7, MAP3K9, MATN4, MBNL1, MCM3, MCM4, ME1, MFSD11, MGST1, MICA, MICAL1, MID1, MIEN1, MIPEP, MKI67, MOB1A, MPC2, MPPED2, MRE11, MSH6, MT1A, MT1E, MT1F, MYD88, MYEF2, MYLK3, N4BP1, NAMPT, NAV1, NCAPG2, NCOA3, NCOA4, NDC80, NDN, NDRG1, NEDD4L, NEK9, NET1, NIBAN1, NID2, NIPSNAP3A, NKAIN1, NKX2-3, NLRC3, NODAL, NOL4, NPY2R, NR2C1, NREP, NSMCE1, NSMCE4A, NUDT13, NUDT21, NUP107, NUP210, NUSAP1, OAS2, ONECUT2, OPRD1, OR4D11, OR5B2, OR8H1, OR9Q1, OSBPL1A, OTX2, PARK7, PC, PCBP2, PCDH18, PCLAF, PDCD2, PDGFA, PDLIM1, PENK, PES1, PEX2, PFDN1, PFKP, PHF6, PIAS1, PIERCE1, PIK3CB, PITPNM1, PITPNM3, PLA2G3, PLAAT3, PLAC9, PLAU, PLCB1, PLK2, PLOD1, PLOD2, PLTP, PLXNA1, PLXNB2, PMEPA1, PNISR, POGLUT2, POLE2, POLR1A, POLR1H, PPIC, PPIH, PPP1CA, PPP1R3B, PPP1R3C, PRDM8, PRDX4, PRDX5, PREPL, PROS1, PRR15L, PRRC2B, PRRG1, PSMB6, PSME4, PTGER3, PTPN1, PTPRA, PUM3, PUS7, PXN, PYGL, QKI, RABGAP1L, RAD51C, RASL11B, RBM3, RBP1, RCHY1, RCN1, RDH10, REEP3, RFESD, RHOB, RIPK4, RIPOR1, RMI1, RNASE2, RNASEK, RNF34, RPA1, RPS20, RPS23, RRAS, RSU1, RUVBL1, SAMD14, SASH1, SATB1, SCFD1, SCRN1, SCUBE2, SEC62, SELL, SENP2, SERBP1, SERINC5, SERPINB1, SERPINE3, SESN2, SET, SFN, SH2B3, SH3BP5, SHE, SLC16A1, SLC16A14, SLC1A3, SLC1A7, SLC24A3, SLC2A9, SLC35E3, SLC41A2, SLC7A11, SLC7A3, SLK, SMARCC1, SMPD4, SMS, SNAPC1, SNRPG, SNX13, SORD, SOWAHC, SOX9, SPAG17, SPANXC, SPRY1, SPTA1, SQSTM1, SRRM1, ST18, ST6GALNAC2, STOX2, SUMO1, SWAP70, SYDE2, SYNGR3, TAP2, TBC1D4, TBXA2R, TERF1, TF, TFIP11, TGM2, THAP11, THOC3, THUMPD1, TICRR, TIMELESS, TIMP1, TIPIN, TJP3, TM4SF1, TMEM109, TNFAIP3, TNS3, TOMM34, TOMM40, TP53BP1, TPGS2, TRIM33, TRPM1, TSC22D1, TTC17, TTC9, TTYH1, TWF2, TWSG1, TYRO3, UACA, UBQLN4, UCP2, UFD1, UQCRH, USP34, USP44, VAT1, VCAN, VPS33B, WAPL, WARS1, WASHC5, WDFY3, XPNPEP1, XRCC1, YTHDC2, ZAP70, ZBED4, ZBTB33, ZCCHC24, ZFPM1, ZNF22, ZNF229, ZNF391, ZNF555, ZNF567, ZNF608, ZNF696, ZNF814, ZRSR2

Column: ADVS-8-2101458-s006.xlsx-S_Table_8_1_TCGA-Unnamed_229
Caption: Supporting Table 8.1  Click here for additional data file
Genes (489): ACBD5, ACOT9, ADAMTSL1, AIF1L, AKIRIN2, AKT2, ALAS1, ALDH1A2, AMOTL1, ANAPC10, ANP32A, ANTXR1, AP3S1, APAF1, APBA2, APOE, ARF6, ARHGAP45, ASAH1, ATF5, ATP11A, ATP1B1, ATP6V1A, BACE1, BAG3, BANK1, BBS7, BCL11B, BCL2L1, BCL3, BCL9, BCLAF1, BDP1, BIRC3, BKGD, BRD2, BTD, C1QBP, C3, C5, C5orf47, CA12, CA4, CACUL1, CARHSP1, CASP12, CASQ2, CATSPERG, CCDC159, CCDC3, CCND1, CCR1, CD209, CD96, CDH2, CDKN1A, CEBPD, CEMIP2, CENPA, CES3, CFB, CHST2, CKS2, CLCN7, CLIP1, CNBP, CNOT4, CNPY3, COL24A1, CORO2B, COX7A1, COXFA4L3, CP, CREB1, CREB3L2, CRYZ, CSNK2A1, CTH, CTNNAL1, CTSC, CTSD, CTSS, CUL5, CXCL1, CYB5R4, CYCS, CYP1A2, CYRIA, DAPK1, DARS1, DBF4, DCAF8, DCN, DDAH2, DDX1, DEDD, DEFB112, DEK, DESI2, DLC1, DNAAF5, DNAJA4, DOCK1, DPM3, DPYSL3, DRC11, DSE, DTX2, DZIP3, E4F1, EED, EGFL7, EGR1, EHBP1, EIF2B3, ELMO1, EMP2, ENPP3, EPCAM, EPHA1, EPHA2, EPHA5, EPOR, ETAA1, EVL, FAF2, FAH, FAM110A, FANCI, FAS, FCMR, FEZ1, FGD1, FGF13, FGF20, FIBCD1, FIRRM, FLNA, FN1, FNBP1, FOLR2, FSAF1, FZD1, G2E3, GABBR2, GADD45B, GCLC, GCLM, GCNT2, GFUS, GIMAP1, GLIPR1, GMPPB, GNL3L, GPR161, GPR174, GPR21, GPX1, GRIA3, GRN, GSTA4, GSTO2, GTPBP10, GYG1, GZMB, GZMH, H2AC8, H2AX, HADHA, HAPLN1, HAS2, HES2, HIP1, HLA-DRB1, HMGA2, HOXA5, HOXA9, HOXB5, HSPA5, HSPB1, HSPB8, HSPD1, HTRA3, HUS1, ICA1, ICAM3, ID4, IDH3A, IDI2, IFIH1, IFITM1, IFNAR2, IFRD2, IFT140, IGFBP5, IKZF5, IL10RA, IL12B, IL17RA, ILRUN, IMPA2, INHA, IPO7, ISG20L2, ITGA3, JUNB, KAT6B, KAZN, KCNH4, KCNK15, KDM6A, KIAA0408, KIF13A, KIF18A, KIF3A, KLF6, KRAS, KRT10, KRT16, L1CAM, LAMP3, LBR, LDB1, LGALSL, LGR5, LIF, LMNB1, LOXL1, LOXL3, LPAR1, LRBA, LRCH4, LRRC59, LUM, LYRM7, LZIC, MACROH2A1, MAGED1, MAGIX, MAP1LC3B, MAP3K20, MAP3K5, MAP3K7, MAPKAPK3, MATN2, MBD4, MCM4, MCM5, MEST, MFAP2, MFN1, MGAT3, MID1, MINDY1, MMD, MME, MMP11, MMRN2, MMUT, MPC1, MRPL50, MS4A7, MSRA, MSRB1, MT1M, MT2A, MTHFD2L, MTREX, MTTP, MXRA7, MYH1, MYO1C, N4BP1, NABP1, NAP1L3, NCOA3, NCOA7, NDRG2, NDUFS2, NDUFS3, NEBL, NEMP1, NES, NFIL3, NFIX, NKRF, NOLC1, NOMO1, NPAS2, NPRL3, NPY5R, NQO1, NR2F1, NR3C1, NRBP2, NRIP1, NRTN, NSD1, NUAK2, NUDT21, NUP50, NUP58, NUSAP1, OGDH, OPN5, OR4K17, OR51F1, OR5B12, OR9Q2, OSER1, PADI2, PAFAH2, PAPOLA, PARP16, PDE1A, PDGFC, PDHB, PELI2, PEX3, PFDN2, PHLDA1, PI3, PIGL, PIK3CG, PIP4K2B, PLAGL2, PLCB4, PLEKHG3, PLIN2, PLS1, PLXNA2, PMAIP1, POLA1, POLDIP3, POLR3G, POLR3K, PPIC, PPID, PPIL1, PPP1R16B, PPP2CA, PRC1, PRIM1, PRKCG, PRMT5, PROM2, PRSS8, PSEN1, PSMB7, PSMB8, PTGER4, PTPN4, PTPRN, PURA, RAB11FIP4, RABEPK, RAP1A, RAPGEFL1, RARRES1, RASA4, RBL2, RBMS1, RBMXL2, RCN3, RFK, RGS3, RGS4, RHBDF2, RNF10, RNF13, RNF167, ROBO2, RPA2, RPA3, RPL17, RPS24, RRP15, RTRAF, RUFY3, RUNX1, RXRA, S100A9, SAA4, SAMD9L, SAT2, SAV1, SCUBE2, SDC4, SEC11C, SEC24D, SEC31B, SEC61A2, SEMA5A, SERPINF1, SFRP1, SFRP4, SIK1, SLC12A5, SLC1A5, SLC1A6, SLC25A11, SLC25A13, SLC27A6, SLC35B4, SLC39A5, SLC43A2, SLC45A2, SLC6A15, SMAD1, SMAD5, SNRPB, SNRPC, SOCS2, SOCS3, SPRED1, SPTBN1, SRD5A2, SRP14, SRXN1, STEAP1, STEAP2, STEAP3, STK32B, STOM, STX6, SURF1, TANK, TCAF1, TCTA, TEN1, TEX13B, TG, TGFB3, THRA, TJP2, TMEM160, TMEM165, TNFAIP3, TNFRSF10B, TOP2A, TPD52, TPM1, TPP2, TRAF3, TRIM22, TRIM29, TRIM58, TRIM63, TRIP13, TSC22D3, TSG101, TUBA4A, TUBB6, TXLNA, UBE2S, UBE2W, UBE3A, UFM1, UHRF2, ULBP1, UNG, UTRN, UTS2, VAMP4, VASH1, WDFY2, WEE1, WFIKKN1, WIPI2, WTAP, XK, XRCC6, XRN2, YAF2, YES1, YWHAB, ZBTB5, ZC3H11A, ZCWPW1, ZDHHC3, ZFTA, ZMYND8, ZNF202, ZNF254, ZNF385A, ZNF503, ZNF521, ZNF804A, ZSCAN9

Column: ADVS-8-2101458-s006.xlsx-S_Table_8_1_TCGA-Unnamed_230
Caption: Supporting Table 8.1  Click here for additional data file
Genes (484): AAR2, ABCA4, ABCB1, ABCC5, ABLIM1, ACHE, ACOT7, ACSL3, ACTB, ACTL6A, ADAM15, ADAMTSL2, ADCY8, ADD2, ADH1C, ADISSP, ADSL, AFAP1, AGFG2, AIF1L, AK1, AKT3, ALDH2, ALKBH1, ANKRD28, AP1S1, APLN, APOF, AQP1, ARG2, ARHGAP25, ARHGEF11, ARHGEF12, ARL5A, ARMC6, ASB4, ATF3, ATP10D, ATP13A3, ATP9A, AURKB, AXL, B4GALNT2, BAG3, BAIAP2L1, BAP1, BAX, BCAN, BCL2, BCLAF3, BHLHE40, BMS1, BOLL, BSPRY, BTG1, BTG2, BTK, C12orf57, C1orf56, CA2, CACNA1G, CACNA1S, CAP1, CCDC88A, CCDC88C, CCT8, CD70, CDC50B, CDCA7, CDCA8, CDIPT, CDK13, CDK2, CDKN2A, CEACAM1, CENPB, CEP97, CFLAR, CMPK2, CNR1, COL1A2, COL25A1, COL2A1, COL5A2, COL9A3, CORO2B, COX6B1, CP, CPM, CPSF7, CREBBP, CRYZL1, CSDC2, CSTB, CSTF1, CTSD, CTSE, CXADR, CXCL1, CXCL2, CXCL3, CYBA, CYLD, CYP26A1, CYTH1, DAAM1, DAP3, DAZAP1, DBN1, DCTN5, DDAH1, DDAH2, DDX23, DEFB113, DEPDC1B, DIDO1, DIPK1A, DPH5, DUS4L, DUSP1, ECI1, ECI2, EEF1A2, EEF1D, EEIG1, EIF2B2, EIF4G2, ELAPOR1, EPHA4, EPHA5, ERICH6, ERP44, ERRFI1, EXO1, F11R, FABP1, FCGR3B, FCMR, FGD2, FHDC1, FHL1, FLNB, FOXA2, FOXF1, FRMD4B, G0S2, G3BP2, GADD45A, GAL, GASK1B, GATM, GBP1, GCLC, GINS2, GJA1, GNG11, GNPDA2, GOLGA7B, GPBP1L1, GPR61, GRIN2C, GSTZ1, GTF2H4, GTF2IRD2, H2AX, H2BC11, H2BC3, H4C4, HBA1, HDGFL3, HEATR6, HEBP1, HECW2, HESX1, HIPK1, HIRA, HLA-DMA, HLA-DRA, HLA-DRB1, HOXA1, HOXA10, HPDL, HPGD, HSP90B1, HSPA6, HSPA9, HTR6, IBTK, ICAM1, ID1, ID2, ID3, IDH1, IER5, IFIT1, IFITM2, IFNAR2, IGFBP2, IGFBP5, IL12B, IL1RAP, ILK, IMMP1L, IMMP2L, INHBA, INPP5E, IQGAP1, IRAK1BP1, ISLR, ITGA7, ITGBL1, KANK1, KARS1, KCNJ11, KCTD9, KDM5D, KHDRBS3, KIF5A, KLF6, KLHDC3, KLHDC8B, KLHL20, KLHL30, KRT17, KRT34, LAMTOR4, LCN2, LDAH, LDLR, LEFTY2, LMBR1, LMO2, LONRF1, LRCH3, LRRC8C, LRRFIP2, LTB4R, LUM, LUZP1, LY9, MACC1, MACIR, MAP4K1, MAPRE2, MAPT, MASP1, ME2, MED23, MED8, MFAP2, MGAM, MKI67, MMP24, MOSMO, MRPS28, MRTFB, MS4A6A, MSH2, MT1H, MTHFD2L, MTNAP1, MTTP, MYC, MYO1B, NANS, NBPF10, NCBP1, NDN, NDUFA11, NDUFV1, NEFM, NELL1, NEU4, NFX1, NHERF2, NHSL3, NIP7, NMU, NOP16, NPHP1, NPIPB3, NR2F2, NR4A3, NSRP1, NT5C3B, NTS, NUP62, NUS1, NUSAP1, NXT2, OLFML2B, OR10G8, OR1S2, OR5AN1, OR8A1, ORMDL1, OS9, PAPPA2, PARM1, PARP1, PDE7A, PDXP, PEDS1-UBE2V1, PELI1, PFDN4, PFKFB3, PGAM1, PGK1, PHF14, PIEZO1, PIK3CA, PIK3R1, PILRB, PIM3, PIMREG, PLAC1, PLCD1, PLIN2, PLK4, PLXNB1, PNO1, POFUT4, POLR1D, POLR1F, POPDC3, PPARGC1B, PPP1R14B, PPP2R3A, PPP3CA, PRAMEF12, PRF1, PRIM1, PRKCI, PRKD1, PRKDC, PRMT2, PRSS35, PSAP, PSD3, PSMB8, PTGFR, PTHLH, PTK6, PTPN7, PTPRD, PWP2, RAD21, RAD51, RAE1, RAMAC, RAP1A, RAPGEF5, RBFOX3, RBL1, RBM41, RBM43, RCAN1, RCN1, RFC5, RGS4, RHOF, RHOG, RHOH, RIOK1, RIPOR2, RNF144B, RNPS1, RORA, RPA3, RPL5, RPS25, RRAGA, RTL6, RUNX1, SAXO6, SCEL, SCNN1A, SCOC, SEMA3B, SERPINA5, SERPINB2, SERPINF1, SERPINF2, SERPINH1, SFXN2, SFXN5, SGPL1, SH3BGR, SHROOM3, SIAH2, SINHCAF, SLC25A10, SLC25A32, SLC25A4, SLC2A8, SLC38A2, SLC38A4, SLC39A11, SLC43A1, SLC46A3, SLC6A1, SLC7A11, SLFN11, SMAGP, SMIM5, SNX13, SNX18, SOAT1, SORBS2, SPA17, SPAG9, SPAM1, SPG7, SPINDOC, SPOCK3, SPSB2, SRI, SRRM2, SRSF1, SRXN1, STIP1, STK32B, STX16, STX2, SV2A, SYNCRIP, SYNGR3, SYNJ1, TAAR5, TARBP2, TBC1D1, TBC1D9, TEC, TESC, TFRC, TGFBI, THBS1, THOC2, THOC7, TLE3, TM7SF3, TMEM115, TMEM204, TMEM254, TMEM267, TMX2, TNFRSF17, TNFRSF21, TOB1, TOP2A, TRA2B, TRAF1, TRAPPC3, TRIM3, TRIP4, TSEN15, TSHR, TSLIG2, TTK, TUBA4A, TUBAL3, UBA52, UBAC1, UBB, UBE2E1, UGP2, URI1, USP16, VDR, VEGFA, WDR48, WNT10A, WSB1, WWTR1, XCL2, YWHAE, ZBTB22, ZMIZ1, ZMYND10, ZNF135, ZNF430, ZNF732, ZNF750, ZNF829

Column: ADVS-8-2101458-s006.xlsx-S_Table_8_1_TCGA-Unnamed_231
Caption: Supporting Table 8.1  Click here for additional data file
Genes (481): A4GALT, ABCA12, ABCB1, ABRAXAS2, ACLY, ACOT7, ADAMTSL3, ADIPOR1, ADNP2, AFDN, AGPAT3, AGR2, AIRIM, AK4, AKAP13, AKR1C1, ALCAM, ALDH1A3, ALDOC, ALPL, AMHR2, ANK1, ANKRD28, ANXA2, AP4E1, APMAP, APOBEC3B, ARHGAP26, ARHGEF17, ASMTL, ATP1B3, ATP2A3, ATP2B1, ATP6V1B1, AXL, B3GALT1, BAIAP2L1, BID, BMP4, BMP7, BUB1B, C1QL3, C4BPA, C9orf152, CACNB1, CALML6, CASQ1, CAV2, CBS, CBX1, CCBE1, CCDC6, CCL18, CCR2, CD163, CD200, CD22, CD3E, CD48, CDC5L, CDC7, CENPF, CEP57, CFAP251, CFHR2, CHAC1, CKAP4, CKS1B, CLCN3, CLCN5, CLCNKA, CLIC2, CLIC3, CLK4, CLN5, CLSTN1, CMTM5, CNN3, CNOT10, COBLL1, COL26A1, CPA3, CPSF1, CPSF6, CRABP1, CREB3L2, CREBRF, CREBZF, CSNK1D, CSRP2, CTSA, CTSL, CUL9, CXCL9, DACT1, DAGLB, DAW1, DCAF12, DCBLD2, DCK, DCTPP1, DDOST, DDX21, DEF6, DEFB114, DEPDC1, DEPTOR, DHFR, DIABLO, DMXL1, DNAJC9, DPP4, DPYD, EFNB3, EGLN3, EGR3, EHF, EIF2B5, EIF5B, EMC9, EMILIN2, ENAH, EPB41L2, EPHB2, EPHB3, EPHB4, EPPK1, ERAP1, ERBIN, ERGIC1, ESR1, ETFB, FAM20A, FANCI, FAR2, FBL, FDFT1, FEN1, FERD3L, FGD6, FGF2, FHIT, FKBP3, FLOT2, FLRT3, FMNL2, FOXQ1, FXYD6, GADD45A, GAL, GATA2, GATAD1, GCNT1, GEM, GK5, GLA, GLMP, GMPR, GNG5, GOSR2, GOT1, GOT2, GPATCH4, GPM6B, GPR158, GRK6, GRN, GSDMA, GSDME, GSE1, GTF3A, H2AC8, H2AJ, HDAC9, HECW1, HEMGN, HENMT1, HIF1A, HMGB1, HMGCS1, HNF1B, HOXB6, HTR3A, HVCN1, HYAL1, IARS1, IDH1, IDNK, IFITM1, IFNAR2, IFNGR2, IGFBP1, IL1B, IL7R, IMPACT, INHBB, INHBE, INO80C, INTS1, IRF7, ISOC1, ITGA2, ITGB3, JMJD6, KCNK1, KCNK2, KCNK6, KIAA2013, KIF18B, KIF21A, KLF3, KLF5, KLF6, KLHL22, KLHL27, KLRF1, KRT19, KYAT3, LAMB3, LAMP2, LAPTM5, LASP1, LCK, LHFPL2, LHX6, LIN28A, LIN7A, LNX1, LPAR2, LPAR6, LRFN5, LRIG3, LRP2BP, LRP8, LRRC39, LSM6, MACROD1, MAGED2, MAP1LC3A, MAP2K4, MAP3K20, MAPK6, MAPKAP1, MARK2, MAT2A, MBNL1, MCFD2, MCL1, MCM2, ME2, MECOM, METTL1, MGAT3, MME, MMP9, MPLKIP, MRNIP, MRPL49, MRPL53, MRPS27, MSL1, MTCL2, MTF1, MTFP1, MTM1, MTMR4, MYCBP2, MYL9, MZF1, NAB1, NACC1, NAE1, NCEH1, NCOA2, NDC1, NDRG1, NDST2, NDUFAF1, NDUFB3, NDUFV2, NET1, NFKB2, NFS1, NISCH, NOL3, NPAT, NPR1, NTSR1, NXT2, OCEL1, ODAD3, OR1S1, OR4D9, P2RX5, PALS1, PAM, PAX9, PCSK1N, PCTP, PDLIM2, PERP, PFDN5, PGR, PGRMC2, PHF3, PHLDA2, PHLDA3, PIK3R2, PIMREG, PIP5K1A, PJA2, PKD2L2, PLCD3, PLPP6, PLXNB3, PNPT1, POMGNT1, PRICKLE1, PRPS2, PRRX2, PRTN3, PSMB10, PSMB8, PSMB9, PSRC1, PSTPIP2, PTEN, PTGIR, PTPN2, PTTG1, QTRT1, RAB23, RAB27A, RAB5A, RAD1, RAD51, RAD51C, RAD54L, RAP2A, RAPGEF2, RBBP6, RBM12, RBM41, RCAN3, RDH10, RDX, REEP5, RELA, RGCC, RGS16, RGS2, RGS5, RIGI, RNASEL, RNF148, RNF2, RPL6, RPS24, RPS26, RPS27, RPS6, RPS6KA3, RPUSD4, RRAD, RREB1, RUFY3, RUNX3, S100A13, S100A16, S100A4, SAMM50, SART3, SCN2A, SCYL3, SEL1L, SELP, SEMA3C, SEMA3E, SEMA6B, SERPINB1, SERPINB8, SERPINE2, SERPING1, SGCE, SH2D3C, SHOX2, SKAP2, SLC12A2, SLC16A5, SLC17A3, SLC18B1, SLC22A16, SLC27A2, SLC44A1, SLC50A1, SLC52A2, SLC6A3, SLC6A6, SLC75A1, SLITRK5, SMC3, SMC4, SMOC2, SNAI2, SNCG, SNRPB2, SNX9, SOCS1, SOD1, SOX7, SPON1, SRGN, ST14, STK17B, STMN2, SVIL, SYNM, TAF11, TAGLN, TARDBP, TAX1BP3, TBC1D24, TCF19, TCF3, TCF7L1, TDRD7, TEK, TEX261, TGFBR2, THBS1, TIMM44, TKFC, TMED3, TMEM150C, TMEM268, TMEM65, TNFRSF10D, TNFRSF9, TNK2, TNNC2, TOB1, TOX, TP53AIP1, TPR, TPST1, TRAF2, TRAF3IP3, TREX1, TRPM1, TSHR, TSPAN13, TSPAN31, TTK, TTPA, TUBA8, TUBB6, UBA1, UBR5, UFD1, UGCG, UMOD, UTP15, VASH1, VWA5A, WDR12, WNK4, XBP1, XPO4, YPEL1, YWHAZ, ZBTB16, ZFP2, ZFP3, ZFP36L2, ZFP69B, ZNF260, ZNF267, ZNF721, ZNF793, ZRSR2, ZWINT

Column: ADVS-8-2101458-s006.xlsx-S_Table_8_1_TCGA-Unnamed_232
Caption: Supporting Table 8.1  Click here for additional data file
Genes (470): ABCA12, ABCA13, ABHD4, ABLIM3, ABTB2, ADAMTSL4, ADD3, ADH1C, ADIRF, ADM, AEBP2, AFAP1, AFF3, AGO2, AKR1C2, AKR1D1, ANAPC1, ANAPC5, AP3M2, APBB3, APPL1, AREG, ARHGAP1, ARHGAP23, ARID4A, ARL14EP, ATAD2B, ATAD3B, ATF4, ATP1A1, ATP6V1B2, ATP6V1C1, ATP6V1G1, ATR, AZI2, B3GNT3, BBOF1, BCAM, BFAR, BIVM, BMP7, BNC1, BNIP2, BRWD1, C1D, C1QBP, C4BPB, CACNB2, CALM1, CAPN6, CAPRIN1, CASP4, CBLB, CCDC80, CCNH, CCR1, CD164, CD55, CD59, CD83, CDC20, CDC25C, CDC37L1, CDCA2, CDK1, CDK5R1, CDKN2D, CDV3, CENPL, CEP112, CHAF1A, CHCHD4, CHMP2A, CHP2, CHST1, CHST2, CIBAR1, CITED2, CLU, CNPY3, COL1A2, COL27A1, CPQ, CRELD2, CSK, CSNK1E, CTSC, CTSV, CUX1, CXCL1, CXCL16, CYP2D6, CYP4F2, DDIAS, DDIT4, DEFB115, DEPP1, DESI1, DEXI, DGKA, DKK2, DLGAP1, DLGAP5, DNAJB5, DNM3, DOCK11, DOCK6, DOT1L, DPRX, DSP, DSTN, DUSP12, DUSP4, DXO, DYNLT3, E2F2, EEF1E1, EFCAB14, EGF, EHD1, EIF2AK1, EIF2S2, EIF3H, ELL2, EML4, EN2, ENTPD1, EPB41L4B, EPCAM, EPPIN, ETV4, F11R, F2RL2, FAM13A, FAR1, FBXW7, FCHSD2, FERMT2, FFAR2, FGFR3, FMR1, FOSL1, FOXA2, FOXE3, FOXJ3, FPGS, FRYL, GABARAPL1, GAD2, GAGE5, GALNT3, GAMT, GATA5, GCNT1, GJB1, GLA, GLS, GPR107, GPR37L1, GPRC5A, GPRC6A, GRB2, GREM1, GSK3B, GTPBP4, GYG1, H4C12, H4C3, HAS3, HAUS1, HAUS6, HAVCR1, HDHD3, HEXB, HIPK3, HLA-DQB1, HMGA1, HNRNPA2B1, HOMER2, HOXD9, HP1BP3, HRAS, HSP90B1, HSPA1L, HSPA4, HSPB8, ID4, IDNK, IDS, IFIT3, IFITM10, IFNE, IGFBP7, IGFBPL1, IL11, IL1B, IL20RA, IL37, INAVA, INHBC, INPP1, ITGAD, JAK2, JAM2, KCNN4, KCNQ1, KDELR3, KIF16B, KIFC2, KLF10, KLF11, KLF7, KLHL24, KLK10, KLK5, KMT2A, KNG1, KRT6A, KYAT3, L1CAM, LAD1, LARP7, LCK, LCP2, LDLR, LDLRAD3, LGALS3BP, LGALSL, LIMCH1, LOXL1, LRATD1, LRP1, LRP2, LRP6, LRRK2, LSM10, LSM2, LUZP1, LY9, MAF, MAGEA10, MAN1A2, MAPKAPK3, MAPKBP1, MARVELD1, MAT1A, MCM2, MED12L, MEGF9, MGST2, MRE11, MRPL11, MRPL13, MRPL35, MRPL44, MRPL50, MSC, MSRB1, MT1HL1, MTCL2, MTHFD2, MTTP, MUCL1, MVD, MYL6, MYO1B, NAGLU, NCAPD2, NDUFA9, NDUFS8, NECAP1, NECTIN3, NEDD8, NEK7, NFKBIA, NGF, NHSL3, NID1, NPR3, NR2F1, NSMCE1, NT5E, NXT2, OFD1, OMD, OPRD1, OR10Q1, OR10V1, OR52N1, OSBPL8, OTUB2, PARP12, PARP8, PASK, PBK, PCCA, PCNA, PCYT1B, PDCD2, PDK1, PDXK, PEG3, PGAM5, PGM3, PGR, PHLDA2, PIK3R3, PIP4K2A, PITPNM2, PKM, PLA2G5, PLEKHJ1, PM20D2, POLA1, POLD2, PON2, PPARA, PPAT, PRDX4, PRDX5, PRKAA1, PRPF4, PRPF40A, PRRG3, PSMB10, PTGER2, PTGES3, PUM3, PWP1, PXMP2, QPRT, RAD21, RAD51, RAD51AP1, RAPGEF6, RARA, RASSF8, RCBTB1, REEP4, RGS3, RHOU, RIPK4, RNF103, RNF183, RPA4, RPL10, RPL19, RPN1, RPP25, RPS27, RPS27A, RPS3, RREB1, RRS1, RTL8C, RWDD2B, S100A12, SACS, SANBR, SATB1, SCNM1, SDR39U1, SELENOW, SEMA3C, SEPHS2, SEPTIN4, SERPINE2, SERPINH1, SERTAD3, SESN3, SET, SFRP1, SGPL1, SH3BGR, SIAH2, SIGMAR1, SIRT4, SLC12A1, SLC2A11, SLC4A4, SLC68A1, SLC6A11, SLC6A8, SLC6A9, SMAP1, SMARCA2, SMIM14, SMIM3, SNCA, SNCAIP, SNED1, SNRPD2, SNX30, SOAT1, SOCS6, SOX4, SP110, SPAG8, SPAST, SPATS2L, SPIB, ST8SIA6, STARD7, STC2, STMN1, SYT1, SYT17, SYTL3, TAF11, TAGLN, TAP1, TCAIM, TCP1, TDP2, TIAM2, TIMP3, TLE4, TLX1, TM4SF1, TMBIM1, TMEM150C, TMEM184C, TMEM50B, TMEM79, TNFAIP3, TNFRSF21, TNFSF8, TOM1, TPD52L3, TPR, TRAF3, TRAF6, TREM2, TRIM31, TRIM33, TRIP6, TSC22D3, TST, TTR, TXNDC9, TYROBP, UBE2L6, UBFD1, UBL5, UBR1, UHRF1, UPP1, UQCR10, USP37, VCAM1, VIPR2, WAPL, WDFY4, WDR82, WIPF1, XBP1, XPNPEP2, YWHAQ, ZBTB9, ZC3H11A, ZCCHC24, ZEB2, ZMYM5, ZMYM6, ZNF428, ZNF43, ZNF432, ZNF776, ZNF8, ZWINT

Column: ADVS-8-2101458-s006.xlsx-S_Table_8_1_TCGA-Unnamed_233
Caption: Supporting Table 8.1  Click here for additional data file
Genes (467): A2M, ABCA5, ABHD17B, ABHD17C, ABHD6, ACBD4, ACOT9, ACOX1, ACTA2, ADAM17, ADAMTSL5, ADAP1, ADGRG2, ADGRL2, AKR1B1, ALAS1, ALB, ALDH1A1, ALDH1A3, AMPD2, ANKLE2, ANPEP, AP3M1, APBB2, APOF, APOO, ARHGAP10, ARHGAP22, ARID5B, ARLN, ART3, ATG2A, ATP11A, ATP1B1, ATP6V0C, ATP6V0E1, ATR, ATRNL1, ATXN7L1, B3GNT9, BACE1, BCKDHA, BCS1L, BHLHE40, BMP5, BOK, BST2, BTBD1, BTBD8, BUB1, C1S, CACNA1A, CACNA1I, CACNB3, CACUL1, CAPG, CASQ2, CBFA2T2, CBFA2T3, CBR1, CCL1, CCL5, CCND3, CCT3, CD28, CD79B, CDC23, CDK1, CDK2, CEBPZ, CEMIP2, CENPI, CEP128, CERS6, CGGBP1, CHD9, CHEK1, CHRDL1, CLCA1, CLCN2, CLDN3, CLDN5, CLEC11A, CLGN, CNPY3, CNST, COG1, COL28A1, COL6A1, COXFA4L3, CP, CPLX1, CRABP2, CREB3L2, CRYGA, CST3, CTSB, CTTN, CXCL12, CXCL3, CXCR3, CXCR4, CYP51A1, DAZ1, DCLRE1C, DDB2, DDIT3, DEFB116, DHFR, DHRS3, DHTKD1, DIDO1, DLAT, DNAJB1, DNAJC12, DOCK10, DPEP2, DPYSL3, DR1, DSCC1, DTX3L, DUSP1, DUSP9, ECPAS, EFNB2, EGFL6, EIF1AY, EIF2S2, EIF3E, EIF4EBP2, EME1, ENO3, ENPP4, ENTPD4, ENTPD6, EPCAM, EPHA5, ERCC1, ERCC5, ERG28, ERI1, ERLIN2, ERMP1, ERP29, EXOSC8, F2R, FADS3, FAM217A, FARSB, FBL, FGD1, FGFRL1, FH, FHIP1B, FKBP9, FLNB, FMOD, FRMD3, FRMD4B, FRRS1, FRYL, FUT8, FYB1, G0S2, GAP43, GDA, GDPD1, GHR, GINS1, GIPC1, GLCE, GLMP, GNPDA1, GOLGA5, GP5, GPN3, GRB10, GRK5, GSE1, GSTP1, GTF3C6, H2AC11, H2BC21, HACD4, HCK, HELZ, HLA-DOB, HMGB2, HOGA1, HRAS, HRH1, HRH4, HSPA14, HSPB6, ID3, IFRD2, IGF1R, IHO1, IL13RA2, IL1B, IL22RA1, INHBA, INHBE, IPO7, ISG15, ITGB4, JAM2, KCNE3, KDM4B, KIF11, KLF2, KLF3, KLHL30, KLHL8, KRABD3, KRT16, KRT222, LAMA3, LAMC1, LAMC2, LCP2, LETMD1, LGALSL, LHFPL6, LIFR, LNPEP, LRRC17, LRRC34, LTBP3, LYN, LYPD6B, MAFF, MAP1B, MAP1LC3B, MAPK15, MBD3, MCM6, MED13L, MEF2A, MEIS1, MEIS2, MFSD2A, MGP, MICAL2, MIMS1, MKRN1, MMUT, MRFAP1L1, MRM3, MRPL27, MRPS15, MRPS7, MS4A1, MS4A12, MSI2, MTAP, MTERF1, MTG2, MYO1F, MYOM1, NAA10, NAB1, NAMPT, NBL1, NDC80, NFATC1, NFE2L2, NFKBIA, NFYB, NFYC, NIPA1, NOLC1, NOTCH2, NRG2, NRP1, NSF, NTN4, NTRK3, NUP153, NWD2, ODAD2, OPRK1, OR5B17, OR5M8, OR6X1, ORAI2, OSBPL3, OTULINL, PACSIN1, PAPSS2, PARK7, PARP1, PARVA, PAXIP1, PCDH8, PCDHGA4, PCYT2, PDE3B, PDS5B, PEG10, PGLYRP1, PHF3, PHIP, PHLDA1, PHLDB1, PIGA, PIM2, PKIA, PLCB1, PLEKHF1, PLEKHO1, PLK1, PLOD2, PLSCR4, PLTP, POLR1D, POLR2L, POPDC3, PPARA, PPBP, PPP1R11, PPP1R14C, PRAMEF8, PRC1, PRCC, PRDX4, PREX1, PRKRA, PRSS57, PSMB9, PSMC1, PSMC5, PSMD14, PTAFR, PTPN14, PVALB, R3HDM2, RAD54L, RARB, RASIP1, RASSF4, RASSF7, RBBP8, RGS2, RLN2, RMC1, RMI1, RNF43, RPL10A, RPL14, RPS19, RPS24, RPS27A, RPSA, RRM2, RTKN, RUFY3, SCAND1, SCARF2, SDHB, SEC14L1, SEC23IP, SEC24B, SEMA3D, SEMA6A, SERPINB1, SERPINE2, SERPINI1, SF3A2, SIN3A, SKIL, SLC25A1, SLC25A12, SLC25A5, SLC27A2, SLC2A4RG, SLC2A5, SLC35B1, SLC44A1, SLC5A6, SLC6A12, SLC9A6, SMAD7, SMARCD2, SMC4, SMG5, SNRNP48, SOCS3, SORCS2, SOS1, SP100, SPC25, SPIN4, SRD5A2, SSTR2, STAG1, STAP1, STRN3, STXBP6, SUMO1, SUSD6, SYCE1, TARDBP, TASOR, TBC1D3G, TCEA3, TFE3, TGM2, THBS2, THYN1, TIMP2, TINAG, TMEM54, TMSB4X, TNIP1, TNRC6A, TOM1, TOMM34, TOP2A, TPCN2, TPK1, TPM4, TPPP3, TPX2, TRAF5, TRAF6, TRAPPC9, TRIM3, TRIM33, TRIM44, TUBB4B, TXNRD1, UBC, UBE2D1, UBE2H, UBE2I, UBE2L6, UBE2S, UGT8, UPB1, USF3, USP10, USP13, VAMP8, VIPAS39, VIPR1, VXN, WDR41, WDR43, WDR72, WDR90, WWC3, XBP1, ZBTB37, ZCCHC2, ZDHHC5, ZFAND1, ZHX3, ZNF14, ZNF175, ZNF217, ZNF266, ZNF37A, ZNF503, ZNF638, ZNF644, ZNF71
